Paper: PMC3302210
Source: Rummagene, which extracts columns of genes from supplementary tables. Genes are given as human symbols even where the study used another organism, and not in the table's order.

Column: v1.xml-TABLE_1-Symbol
Genes (33): ABCA3, OTOF, AGAP2, NCOA6, HNF1A, GEN1, FAM171B, KEAP1, GAB1, DBN1, GRIN2D, TMEM123, SIX4, MRE11, BAP1, LRRFIP1, AMFR, IKBKB, PIK3R1, DIP2C, CYP1A1, ACAP1, NFKBIA, HDLBP, ATP8B1, NFKB1, KPNA5, ADAM12, NFKBIE, NOTCH1, VEPH1, GLI1, HOXA3
